Paper: PMC8959218
Source: Rummagene, which extracts columns of genes from supplementary tables. Genes are given as human symbols even where the study used another organism, and not in the table's order.

Column: fimmu-13-839747.nxml--Gene
Caption: patients yielded differences in ΔCt-values in 7 genes at the 95% HDI level ( **Table 5**)  Differential gene expression levels between MDSC in BALF and PB, with respect to expression levels in BALFCD36FASLGHADHAIFNGIL1BMRC1MTOROLR1SLC27A4TNF
Genes (23): IL4, CPT1A, HLA-DRA, HADHA, G6PD, IL10, CSF2RA, IFNG, HMGB1, CD36, IL1B, IL17A, RPS12, ARG1, RPS18, CAV1, CD14, ACTB, CD33, IDO1, GAPDH, FASLG, FUT4

Column: fimmu-13-839747.nxml--Gene_1
Genes (20): STAT3, MAPK14, MTOR, VEGFA, IL6, PTGS2, MRC1, STAT1, SIRPA, ITGAX, STAT6, TNF, PLIN1, S100A8, OLR1, ITGAM, NOS2, TGFB1, SLC27A4, MAPK3

Column: Table_1.docx-0-Gene
Caption: expression levels between the two compartments. The results showed moderate to no correlation ( **Supplementary Table 1**)  Click here for additional data file
Genes (38): CD36, MAPK14, SIRPA, NOS2, PTGS2, MRC1, S100A8, STAT3, STAT6, STAT1, FASLG, MTOR, IL17A, CD14, MAPK3, IDO1, TGFB1, PLIN1, IL4, VEGFA, TNF, IL6, HADHA, IFNG, ITGAM, ITGAX, HMGB1, OLR1, CAV1, ARG1, IL10, CPT1A, CD33, SLC27A4, IL1B, CD274, CSF2RA, FUT4
